Paper: PMC6798616
Gene lists read by software from the paper's tables and supplementary files (Rummagene). Names were converted to human gene symbols, whatever the organism studied; row order is not kept.

Column: IJMR-150-50.nxml--SNP_allele
Genes (6): CYP2C19, CYP3A4, GP6, MT-CO1, P2RY12, TBXT
